Paper: PMC2939776
Source: Rummagene, which extracts columns of genes from supplementary tables. Genes are given as human symbols even where the study used another organism, and not in the table's order.

Column: 6605755a.nxml--Unnamed_0
Caption: one in HEK cell line and the second best one in PNT2 cell lines (**Table 1**)  Housekeeping genes ranking according to their stability in each cell line18S_C18S_WACTBATP5G3B2MGAPDHGUSBHRPT1PGK1PPIATBPTFRC
Genes (10): ACTB, ATP5MC3, B2M, CDC73, GAPDH, GUSB, PGK1, PPIA, TBP, TFRC
